Paper: PMC9878797
Source: Rummagene, which extracts columns of genes from supplementary tables. Genes are given as human symbols even where the study used another organism, and not in the table's order.

Column: 12958_2023_1060_MOESM2_ESM.docx-0-GENE_symbol
Caption: Kusatsu, Japan. The expression of CAPN6, NPTX2, SATB2, SHOX2, ST8SIA2, DCX, ABCA8, HOXB4, and KRT**1**  Additional file 2: Supplemental Table 1. qRT-PCR primer sequences of selected differentially expressed genes
Genes (10): KRT19 ST8SIA2 HOXB4 SATB2 DCX SHOX2 CAPN6 ABCA8 GAPDH NPTX2

Column: 12958_2023_1060_MOESM3_ESM.xlsx-Hoja1-GENE
Caption: concerning their adjacent MM due to H3K4me3 instabilities in the promoter region. Of the 9**2**  Additional file 3: Supplemental Table 2. Differentially expressed genes under H3K4me3 regulation in ULs compared to MM, with FDR-adjusted p-value< 0.01 after limma analysis
Genes (49): GABRA4 C1QL4 PTCHD4 ST8SIA2 BST2 TULP1 GIMAP6 FMO2 GATA2 LDHD NPTX2 TIMP4 MEDAG PEAR1 LRRC4B TVP23A EYA1 ASB5 SATB2 DCAF12L2 SEZ6L DPT GABRB1 HOXB4 ADH1B CILP2 SLC35F3 KRT19 SNCG CDH7 GPR139 DUOX1 SMPX ABCA6 ADAMTS20 FAM110D ATP2B2 BRINP1 SHOX2 ABCA9 LRRTM3 CAPN6 NXPH4 ABCA8 NEFL DUOXA1 DCX MDGA2 TMEM215
